Source: Rummagene, which extracts columns of genes from supplementary tables. Genes are given as human symbols even where the study used another organism, and not in the table's order.

Genes (145): CACNA2D4 FOXE3 ARHGEF10 POLI TBCD ANKMY2 FGF3 NEBL PEX11G ZIC5 OSBP2 STK32C TCF25 SHISA4 MAPT ATF7IP RTBDN INPP5A PPT2 NPHP4 HES4 NIPAL1 GABPB2 DAB2IP PTPRF NTSR1 INTS1 MEAK7 CHST6 ACAN MALSU1 FUT1 FBXO39 DHDH CABP4 USP31 LAMA3 SYNGAP1 TPRX1 TMEM256 HSDL1 SIPA1L3 ARHGAP31 SDC3 ZBTB46 ZNF48 ZC3H3 F10 KIF5C TCERG1L UGGT2 TMEM161B PSMB3 CACNA1H PIP4K2A CRACR2B NCAM1 NUDT1 SLC33A2 KRTAP5-11 SIX1 MYO1D HSBP1L1 ROBO3 KCNK10 KLHDC2 CHD7 CADPS2 CLDN16 SOX1 PPP1R13B ZMIZ1 HEXD STRN CABLES2 NID2 ADGRD1 ALDH1A3 DLX5 ZNF608 RALGAPA2 PET117 ZNF514 IRX4 EPO TXN2 PPP1R3C MAD1L1 RPA1 APOM SPAG17 LAMA5 NR2E1 LHX1 ECE1 SEPTIN9 CELF6 ACBD6 RAB15 SLC4A11 CCNE2 RAB11FIP1 CDC42BPB ALDH1L1 MRPS22 STXBP6 SUSD2 KIF26B IL12B INSM1 FAM53B DPYS HLA-E COL5A1 CAPN8 LAD1 SNRPA1 TNRC18 C6orf141 DISP3 LAG3 OTOP2 HAUS6 CBX8 FSCN1 BICRA SLC25A38 ADAT1 WASHC3 NOP53 ESPNL EVL PCDH17 SKI CROCC SUCNR1 PPM1D SIPA1L2 AP5S1 HKDC1 TRIO DCTN6 IL17REL FAM81A PRKRIP1
Column: IJC-157-1600-s005.xlsx-Radiation-Unnamed_13

Genes (84): CLPTM1 SLC9A2 RAB21 TRPM5 CCDC81 GAL3ST4 DIP2C RIT1 BDNF SOD3 TNFRSF19 ESCO2 ADCY6 UBE2O NEIL1 PKP3 DSCAML1 MPHOSPH8 PDSS2 OCEL1 CPA2 ITPK1 UMPS SLC66A3 KPNB1 SLIT3 PLEKHG1 NEU3 MTMR4 SNX8 KCNJ4 MGST2 TMEM63C PTF1A FAH FOXK1 ADAMTS5 FOXS1 GPR142 ZNF625 CTNNAL1 CCN2 ACP5 RIPPLY2 RAI1 MAP1B RPS23 CACNG4 SPAG4 RPL10A MPHOSPH6 GNAL KDM5B OTULINL SRCIN1 ADAMTS15 BAIAP3 LIPE HOXB8 SH2B3 ASTN2 DDX18 BST1 SYT5 PPP2R2C GINM1 ZHX2 DAAM2 CRTC2 MRGBP LRRC4B TBX2 SUPT20H NUP210 ACOT7 TBCA DEDD2 CERS5 SEPTIN9 SEC14L1 PLEKHA2 DDX60 SALL1 SHC1
Column: IJC-157-1600-s005.xlsx-Alcohol-Unnamed_13

Genes (31): MROH6 MCF2L ROBO3 ASTN2 GRIN1 MGMT ESCO2 TEFM MAD1L1 RPRD2 SLC9A2 GALNT2 CCNB2 TBX2 TMED10 PDGFC SNX8 SGPL1 TMEM216 MDC1 PROZ ANGPT1 H6PD DRD5 SNCG RSPO4 CADPS GABRA1 NTN4 SEC31B SMARCA5
Column: IJC-157-1600-s005.xlsx-Sugary_caffeinated_drinks-Unnamed_13

Genes (9): CNTNAP2 MYO1G EIPR1 CYP1A1 SH3BP5L AHRR ATP9A SRPK2 ASPSCR1
Column: IJC-157-1600-s005.xlsx-Smoking_all_pregnancy-Unnamed_13

Genes (8): IDH3A HORMAD1 TMEM170A CCDC167 KIAA0930 DIP2C ERI3 SH2D4A
Column: IJC-157-1600-s005.xlsx-Coffee-Unnamed_13

Genes (9): PRKAA2 TCP11 SCT NCLN PTPRD TMEM132C DCLK2 GLB1L ASB1
Column: IJC-157-1600-s005.xlsx-Day_nursery-Unnamed_13

Genes (198): BPGM DRC5 CCNG2 PRSS21 FAM24A CSMD1 EBF3 ZNF570 CCDC177 C1orf35 ADGRB2 ZNF502 MAP2K3 DDOST ATP8B3 EIF3L GLI2 CES1 PANX2 NCAPH IDH3B MED24 ZC3H14 DEFB116 DRD5 EPS8L3 CBLN2 OCA2 PPP1R3G THBS2 DDX52 FOXA2 CKM ZBTB32 ECSIT GRIN1 SNRPN ASCL4 CRHR1 ADCY8 PRR23E ARC RASA3 BCL7A LRRC26 IGDCC4 IHO1 CFL1 PCSK9 OR2W1 OR1A2 APC2 HES3 KLHL35 SARM1 CELF6 NDUFA13 PCDHB6 MC3R CACNA1C ANAPC7 TEKT2 C4orf17 OGDH DKK1 CIMAP1A MAP3K10 PTX4 COL13A1 ESM1 TRIM61 PPIE OR1F1 ELP3 AJAP1 DRAP1 NPAS4 PTHLH TEKTL1 ABHD11 ZNF860 GRM8 WNT3A GNG7 PLEKHD1 AP3B2 TRIM41 WDR24 KCNV1 WDR37 GSG1L KRT28 GABBR1 SACK1H KCNA1 CLDN6 PRR18 YBX2 OR4K2 TMEM138 TMEM200C COPZ1 DEFB125 OR4L1 PCP2 SLCO2B1 BICDL2 CNST SELENOV LMX1B FZD5 PTGER3 PAX6 TNS3 NR2E1 CUX2 PRPH CYP4Z1 SCGB1D4 ALX3 QTRT1 SYT5 LRIT2 CHODL BOD1L2 CHRD ATP5F1D FAHD1 CDO1 TENM4 CPLX1 STMN2 POLR3A NOXO1 USP29 SFSWAP LAMP5 CCDC166 FIS1 GRIN2B ROPN1 ZACN CNTNAP5 CFB FBXL18 ROBO3 RNF207 FIGLA RNF180 TTYH3 EARS2 TPTE IQCE GABRG3 KCNJ9 OPCML CCDC9 SUMF1 GLI4 ZNF613 LHX1 IHH PABPC3 NTF4 CLSTN2 PISD LRIF1 CDC16 CACNG2 ZZEF1 TTC34 NEUROG1 CHFR GOLGA3 MLLT1 SLC39A3 MINDY4 SLC39A7 LMO1 LTO1 SEC14L3 RGCC TBX3 FLYWCH2 DEFB115 PRR30 GJA3 ZNF718 KREMEN2 OR1E1 DCC PRG3 KLK4 SLC16A12 ZNF638 REEP1 CDIPT ZSWIM4
Column: IJC-157-1600-s005.xlsx-Plasma_folate-Unnamed_3

Genes (253): OGDH CCT8L2 ZNF638 NTF4 IDH3B DEFB125 ASCL4 RASA3 USP29 TPTE ZNF248 SELENOV IHH GRIN1 ROPN1 DKK1 PARP11 GRM8 PTX4 WSB1 CNTNAP5 DEFB115 IQCE WNT3A CUX2 CBLN2 FZD5 KCNA1 PAX6 FBRSL1 OR1A2 KLHL35 ARRDC4 PISD UNC93B1 TTYH3 GJA3 CACNA1C RGCC GLI2 PADI2 FIGLA PABPC3 IGDCC4 OCA2 NEUROG1 DRC5 CFL1 QTRT1 CSMD1 CELF6 CYP4Z1 PPIE PRG3 AATF LRIF1 MINDY4 CLSTN2 CACNG2 PRR18 WDR24 BOD1L2 CCDC177 POLR3A PTGER3 LMO1 DDOST CDIPT NCAPH KIF26A MAP3K10 TENM4 CWH43 FOXA2 SLC39A3 C4orf17 COL13A1 ABHD11 TEKT2 OR1F1 SLC16A12 CDC16 PPP1R3G C1orf35 ANKRD30BL SLC39A7 FLYWCH2 FAM24A CHODL PSPH PANX2 LTO1 MICU2 PTPRU FAM193A OPCML CHFR CKM ADCY8 SACK1H TTC34 ECSIT TRABD2B HES3 FBXL18 ZNF613 PRR23E KREMEN2 EMX2 DRAP1 ULBP2 PCP2 OR2W1 COPZ1 SPRY2 STMN2 AJAP1 MKI67 ZNF860 GLI4 PXDC1 SCGB1D4 KRT28 CCDC9 DDX52 ZBTB32 MAP4K3 CES1 PCSK9 OTOP1 PRDM13 FRMD6 IHO1 GNAI1 SLCO2B1 FOXN3 KLHL18 ATP8B3 GRIN2B ROBO3 CNST ZSWIM4 EIF3L ZC3H14 TRIM41 PRDM1 FAHD1 VMA22 LRIT2 CNPY1 ADGRB2 DEFB116 CCNG2 TMEM200C ZNF596 MAP2K3 RNF180 ZNF267 POTEA FIS1 MED24 SUMF1 ATP5F1D PLEKHD1 ZNF570 MMEL1 PRR30 GABBR1 LHX1 SEC14L3 PCDHB6 ONECUT1 BICDL2 NPAS4 CPLX1 BPGM BCL7A PRPH OSBPL7 C6orf52 GNG7 CLMN PTHLH ALG10 SNAP47 EBF3 ZZEF1 OR4L1 THBS2 TEKTL1 REEP1 NDUFA13 ALX3 EPS8L3 ZNF718 NR2E1 TMEM138 DCC CCDC166 ELP3 AP3B2 FZD10 GABRG3 MC3R SOX14 LMX1B SALL1 RNF207 GOLGA3 SARM1 NOXO1 ZNF727 CHRD OR4K2 ADAMTS2 WDR37 APC2 KCNJ9 ZNF502 PRSS21 ZACN KCNV1 SYT5 DRD5 OR1E1 CTRB2 RPA1 CLDN6 ARC INS-IGF2 CRHR1 KIZ GLRX3 TMEM18 EARS2 TBX3 ESM1 LRRC26 ANAPC7 CIMAP1A SFSWAP MLLT1 KLK4 TRIM61 GSG1L CFB LAMP5 SNRPN ZNF735 YBX2 CDO1 TNS3 ADRA2C
Column: IJC-157-1600-s005.xlsx-Plasma_folate-Unnamed_6

Genes (41): PTF1A NIPAL1 SALL1 CHST6 PLEKHA2 KIF5C SRCIN1 HES4 CELF6 SLC9A2 PPP1R3C EIPR1 CYP1A1 SOD3 MAP1B TBX2 SPAG4 RIPPLY2 CCN2 ASPSCR1 CLDN16 SH2B3 CACNG4 RTBDN ADAMTS5 HOXB8 ZNF625 DPYS KIF26B SIX1 ALDH1L1 UGGT2 DAAM2 CCDC81 FOXE3 NEBL INPP5A BDNF DAB2IP ADAMTS15 LAG3
Column: IJC-157-1600-s004.xlsx-S5a_Increased_risk_exposures-Unnamed_2

Genes (78): CBLN2 ZACN CCDC166 CKM KLK4 GJA3 C1orf35 RNF180 ZNF613 ZNF502 BICDL2 THBS2 SYT5 APC2 ASCL4 TMEM138 MAP2K3 CACNA1C OR4K2 CCDC177 OR1A2 TENM4 PRG3 PPP1R3G CFB FAM24A PISD LHX1 HES3 ZNF860 CCNG2 MED24 PRPH OR1E1 ATP8B3 NDUFA13 CHFR LTO1 LRRC26 SLC39A7 PTGER3 PLEKHD1 DRD5 AP3B2 CSMD1 ZNF570 JAKMIP1 POLR3A USP29 GRIN2B GOLGA3 PCSK9 GLRB DKK1 PAX6 ZC3H14 COPZ1 COL13A1 TRIM61 KCNA1 ARC FBXL18 TRIL REEP1 ZBTB32 IGDCC4 CPLX1 SELENOV CDC16 SARM1 TRIM31 EIF3L CCDC9 ANAPC7 ESM1 KCNK1 LMO1 AJAP1
Column: IJC-157-1600-s004.xlsx-S5b_Protective_Exposures-Unnamed_2

Paper: PMC12375842
